Paper: PMC9311708
Source: Rummagene, which extracts columns of genes from supplementary tables. Genes are given as human symbols even where the study used another organism, and not in the table's order.

Column: PATH-257-274-s001.xlsx-S3_WES_SNV-clonality-Unnamed_1
Caption: pathology results, and IHC are summarized in Figure 1 and in supplementary material, Table **S1**  Table S1. Sample summary: A summary of samples for each patient, together with pathology findings and interpretation of clonality based on pathology and on genomics Table S2. Treatments: A summary of the therapies received by each patient before metastatic biopsy, when available Table S3. WES SNV‐clonality: A list of WES‐based SNV calls per sample, as used for phylogeny and clonality analyses (after applying additional filters described in Materials and methods) Table S4. WES indels: A list of WES‐based short insertions and deletions per sample Table S5. WES CNA: A list of WES‐based copy number alterations (CNA) by CLONET Table S6. AmpliSeq SNV: A list of targeted sequencing‐based SNV and indel calls per sample Table S7. AmpliSeq CNA: A list of targeted sequencing‐based CNA calls per sample  Click here for additional data file
Genes (668): FOXP4, PLXNB1, TSC2, KRTAP4-6, ZNF839, ATF5, A2M, COL7A1, NUCKS1, IRF4, SUFU, SACS, TERT, PRSS55, ZMYND10, OBSL1, AKAP9, ADGRB1, COPB1, MTUS2, FOXO1, RSPH3, TTC3, DHX30, ATP2B3, FANCA, MAPK13, AKT1, ACTL7B, KCNT2, ASZ1, CHD1, RAG2, AR, MLLT6, ANGPTL6, GADD45A, PPP1R12C, EXT1, GLG1, RO60, TCF7L2, MBD2, FMR1, CEP89, SLITRK4, NEURL4, KLHL8, SZT2, LRP1B, CIITA, LSM12, CDCA7, CD5L, ATP5F1C, ITPRIP, CIC, ZNF521, TET3, HOXA13, KCNC1, SDK2, MYOC, FOXH1, KRTAP13-1, FHIP1B, NT5DC3, ODAD1, CDH18, LY9, IFNLR1, ARNT, GRIN2A, ZCCHC3, EHBP1L1, RRAGC, FANCG, SMCHD1, FAT4, VPS37A, LIFR, PDLIM7, RALGDS, ALAD, PRDM16, CPM, CERT1, ZNF713, GPN1, BRAF, PEX5L, ZNF786, HCRTR1, NPY5R, RAP1GAP, NSRP1, MFGE8, ACTMAP, ITPR1, CBS, ACTG1, LARP1B, SUPT6H, ATP10A, VIRMA, TENM2, RMI2, A1BG, SH2D1A, CA13, PHYKPL, CACNA1C, GHRH, STRBP, BCL11A, ANPEP, LAMA1, STXBP5, SWT1, TET2, ITK, ELAPOR2, ZFP14, AHDC1, RING1, ZBTB17, HCFC1, FLG, TRIM69, CACNA1D, HOXB9, EPHA3, BCL11B, AKR1E2, WDR81, ZC3H12D, B4GALT2, EGLN2, KIAA1958, ALG13, SYCP3, IL13, KRT75, TP53, ANKMY1, ASTN1, TRANK1, CDH8, CHD6, SYNE1, CFAP57, UTS2R, SERPINH1, DEFB127, ZFP90, PPM1J, ARID1B, NAGK, DGKZ, VSIG10L, TSPOAP1, RXFP2, ERC1, ZBTB34, LGSN, SRC, ALOX12B, ASPM, ARHGEF11, MUC2, RBM15, RIPOR3, PIK3R2, KDM8, PARP3, ABCC10, CACNA1B, SYNPO2L, CHD2, SRRM4, H3C10, KIRREL1, DSC3, ENAM, CACNA1A, PAG1, MRGPRG, CACNG3, DOP1B, ALMS1, GPR20, SNX25, NUMA1, CDH7, PCDHB7, SPEN, ST6GAL2, SLC35D4, GLIS1, PLD3, C3, RET, ING1, ASCL2, PUS7L, SETBP1, ZYG11B, LPP, DCHS1, EDARADD, CYP19A1, B4GALT3, ADGRD1, CSPG4, SRCAP, MAP4K1, FBXO24, HELZ2, PCDHB15, IL22, WDFY4, KLF4, KRT222, APOBEC2, PRKAR1A, OR8K5, TRIM22, CBLC, DAXX, ERICH6, COL11A1, TSSC4, ZNF813, SLC6A18, NGEF, ARHGEF4, LZTR1, MYOD1, SNX18, EPB41L3, FAM110B, PTPRC, NCOA1, SOHLH1, BRD4, KCND3, PALD1, CBY2, KMT2C, ADISSP, PCDHA1, TEAD1, ANK2, ADNP, IGSF9B, NEDD9, POLR3B, ZNF584, PIK3CA, APOBEC4, NOX5, DCAF1, ATPAF1, CLEC16A, YEATS2, DND1, SH3BP5L, TTN, DDI1, AMPD3, SLA, SHISA3, ADAMTSL4, CTBP2, OTOGL, FOXP1, PSEN2, PCNX1, PRKCB, PMPCA, ZNF710, FNBP1, NISCH, IL1RAPL1, NIN, SMAD4, OBSCN, JAKMIP2, ADCY8, COASY, ARHGEF12, SLC44A4, NDUFS7, NFATC2, NDST4, MYO7A, GPATCH2, ATP13A2, ETV5, SLC19A1, ZNF541, DGKH, GAK, LRRN4CL, PIK3R1, RABL6, MARCO, ARHGEF19, SFPQ, ATN1, PDCD11, BIRC6, RRBP1, ARHGEF1, KCNG4, APOB, PTBP1, SPOP, ANKRD44, GARIN3, PNRC1, CD68, STAT3, PPP2R1A, CD200R1L, NOTCH2, DDR1, MORN4, GPSM2, MSH2, ITGA11, FBXL19, CARS1, MCF2L, DOCK4, RNF213, PTK2B, GAN, NSD1, SPTBN2, COL2A1, PLXNB2, KLHL26, LIPN, ZNF22, POU4F2, KANSL3, FBXO21, SPATA31G1, WDR11, PANX2, AGBL5, SIRPG, ACTL9, AMOTL2, TAT, LARP4B, ANKRD24, TNFAIP3, GRM8, DYRK1B, CGNL1, ZFHX4, KIF1A, COL11A2, ARHGAP30, MGAM, FGA, VPS18, GHSR, BCR, TNIK, URB1, GLIPR1L1, PROZ, FRMPD3, NES, MN1, OR52B6, RAD51B, CHIC2, RIPK1, CDH2, MYO16, PAX8, ADGRF4, CES5A, TNPO3, SMARCA4, ERMAP, DSCAM, ACKR3, NEB, ZGRF1, PRRC2A, ZNF652, CAVIN3, HSF5, EHD3, PLEKHA2, FOCAD, POU4F1, ASIC2, UPK3B, SMG5, TWSG1, CNTN2, ADGRL3, TTC28, SETX, RPAP3, ALPP, OR2T10, B4GALNT3, BCOR, CACNB1, ALKAL2, KLF12, COL5A1, APEH, CHAC1, EXOC3L4, CNTRL, KEAP1, AHNAK2, WHRN, CDKN2A, NUP214, CUX1, HS3ST1, SDCBP2, ROS1, EVC2, CPT1A, METTL21A, ABL1, PHRF1, TCHH, SRGAP3, SVEP1, CCDC88C, CDH11, ADGRG4, LRRC8E, CDH12, PLEKHG1, ENG, AP1B1, HK1, SEMA5B, TRIOBP, CRTC1, SMYD3, SLC17A7, OR13J1, CYP4F3, RB1, KDM5C, PIWIL1, DZIP1, CFAP119, RNF150, ARHGAP32, GABRB1, KIFC1, NBAS, TMF1, TADA2A, GIGYF2, FRMD4B, LRP2, TMEM156, CDK12, DEPDC1, TSPAN15, MRGPRF, ANKRD7, TEKT3, HNF1A, SLC2A14, MED12L, ZNF439, TMPRSS2, MYO5B, FHIP2A, PLEC, KIAA1217, RRAD, GRM2, VPS51, BICDL2, DNAH6, FGFR3, GALNT13, MYH4, ANKS1B, TRRAP, OR2C1, IGFN1, COLEC11, SYK, POLR1C, NCOA4, NSD2, NMT2, LZIC, ITGB6, DRD1, WDR24, ADCY9, XPO1, ANXA7, MDGA2, SENP7, PTPN14, ALAS2, CP, FAT1, PSMB5, EBF1, RPF2, ALB, MGAT4C, ATP2A1, ATXN3, CGGBP1, CLPTM1L, ZNF827, HCN4, INPP5E, TMCO4, LRCH3, CSHL1, ALKBH1, STX10, FMNL2, AQP7, POFUT1, DCAF12L1, ERBB2, DCX, ALK, TTI2, GPR45, KLC1, FBLN1, DNM2, RASAL2, SLC4A8, COG2, MYH10, MYH11, OR7A5, GNAS, MAGEB17, GNA11, DET1, NEDD4L, TASOR, DYNC1H1, PIKFYVE, THRAP3, PIGO, NRXN1, MIA, FCRLA, RYR1, FAT3, GATA3, MYH15, NCOR2, UBR5, KCNQ2, DRC7, MIB2, FCGBP, TBC1D1, ZSWIM8, OGFOD2, FFAR4, KIAA1549, ATF1, CUBN, OR2L13, UNC13C, OR4D11, SPTBN5, INO80B, COLQ, OR6A2, BBX, PSAP, PRKCQ, FOXK1, ADGRL2, CEL, HTR2A, ADAMTS7, OPCML, TAS2R3, SHPK, SH2B3, DICER1, AGXT2, DOCK2, LONRF3, FLI1, SETD2, SLC61A1, SPTB, TST, MTMR12, CAMK1G, ELAVL2, ZDHHC8, CSF3R, MAST2, PPP2R3A, F13A1, AKAP1, OR10X1, TMEM94, ATR, BRSK1, C6orf15, LAMA2, SLC34A2, HERPUD1, KIF5C, SF3B1, TICAM1, KLF13, GAP43, RASAL1, GLT6D1, DSCAML1, ZNF683, PLK3, KCNK5, MAST4, OR10G8, GKN2, EPPK1, DNAH7, CCNT1, RGSL1, IQGAP3, NGRN, DDX50, BPIFC, SPAG17, TNRC6C, HBS1L, LRG1, TENM4, SEC14L4, KDM6A, CAMK4, NRG1, IKBIP, FOXI1, CREBBP, TMCO5A, IRX6, HAPLN4, CFAP61, RAPGEF4, ENPP2

Column: PATH-257-274-s001.xlsx-S4_WES_indels-Unnamed_1
Genes (223): BSN, OR10J1, KDM4A, ZNF76, CCDC180, TNXB, ABHD18, ITPR1, CREB3L3, PTHLH, ZBTB47, CABP1, SYTL5, MAP3K1, PWWP2B, PTPRB, BICC1, SPDEF, APLP1, CDAN1, SLC38A10, NRF1, ACACA, ASXL1, FBXL17, NXPE4, RPL18, ARID1B, WIPF2, MEGF8, PDE4DIP, FOXC1, ABCC10, SHKBP1, ASCC2, IK, HMCN2, ZFHX2, UGT2B15, MAGI1, THSD4, TMEM200C, HEXIM2, KIF2B, PACS1, SHOX, COA1, MYBL2, CARTPT, FGFR4, GLRA1, SWI5, ADAMTSL4, PLA2G2C, FAM228B, KLHL30, TDG, HOMER1, RAPGEF3, B2M, MVB12A, ABCG5, PLTP, KRTAP5-7, BICD2, ARID1A, TBX3, KRT35, MAP10, TRPM5, CACNB1, CACNA1D, ABI3, GMIP, PCSK9, PLIN2, MGA, KIF5C, CPSF7, BRCA2, SPNS1, AP1G2, MAST4, MT1X, DBF4B, ZNF839, EVPLL, RAB40B, APOBEC3G, PRKCSH, TMEM121B, RLF, KIAA0930, UGDH, ARHGAP39, TIMM50, TAGLN, CCL19, RYR3, ORM1, KRT84, GARIN5B, PCDHB3, MUC3A, FOXO1, FGFR3, GTF3C1, SORBS1, APOE, KDM2A, DNAH9, ENDOU, ENAH, NUP205, WRNIP1, USP43, BBS2, PRPF4, PLCH2, RASGRP3, ATAD5, RTL1, OR8B12, MYC, SH3TC2, HSPA1L, CEP78, NRM, SNX8, CTTN, OGDHL, UHMK1, ZNF385A, HABP4, TCERG1, ZAN, SCT, KSR2, CCDC150, DVL1, ARHGEF10L, DST, ZNF195, VPS36, DCLK1, ICE1, RHOT1, NKX2-5, DNAH6, TCL1A, PIK3R1, NRG3, CFAP69, DDX31, FMO4, ASH1L, AKAP13, KLHL4, HERC1, HMGCLL1, CSDE1, GPAM, AP3B2, FOXA1, SF3B2, TBX10, H1-4, KLB, TEPSIN, YES1, RHBDF1, CETN3, PRDM2, DENND2A, ACVR1, TRIM56, ADGRE1, CYP27B1, SLC67A2, DMRTA1, UBTF, AFDN, CDK12, OR4C5, RYR2, PTGS1, KATNIP, AP1B1, FSIP2, LTBR, KMT2D, VTCN1, FANCA, CREB5, ESF1, SAP130, DUSP2, SPTBN4, DCHS2, BCOR, GJC2, ZNF782, CPEB3, SLC7A7, WNT10A, NET1, NEO1, OAS2, SNAPIN, UBXN4, SH2B1, COL20A1, VSIG10, PCDHB1, RXFP3, CCNP, XRRA1, CLSTN2, F7, ALK, RBL2, ATP10D, KIAA1549

Column: PATH-257-274-s001.xlsx-S5_WES_CNA-Unnamed_2
Genes (49): CIC, ERG, DSCAM, CDKN2B, MAP3K1, FGFR1, ERBB3, CDKN1B, ZFHX3, DICER1, RAD51C, ERBB2, ERBB4, MSN, HEY1, NCOR2, MYC, TP53, EGFR, APC, ARID5B, TMPRSS2, ERCC4, PTPRD, RB1, GATA2, CCND1, FOXA1, MLH1, CDKN2A, PTEN, RAD51B, CYLD, RUNX1, AURKA, PIK3R1, MYCN, BRCA2, NCOR1, ATM, NSD3, AR, PIK3CB, NCOA2, RBL2, FANCA, PIK3CA, CHD1, SETD2

Column: PATH-257-274-s001.xlsx-S6_AmpliSeq_SNV-Unnamed_1
Genes (22): NKX2-1, BRAF, TET2, SPOP, TP53, FGFR3, CBL, PTEN, BAP1, NF1, PIK3CA, TSC2, PIK3R1, VHL, PDGFRA, MET, NOTCH1, FGFR4, JAK1, BRCA2, FGFR1, MYC

Column: PATH-257-274-s001.xlsx-S7_AmpliSeq_CNA-S7_AmpliSeq_CNA_A_list_of_targeted_amplicon-based_DNA_sequencing_CNA_calls_per_sample
Genes (89): SMARCB1, PTEN, MYCL, DDR2, PPARG, BRCA1, ATM, TERT, IL6, CSNK2A1, MYD88, ZNF217, TP53, BRCA2, MYO18A, IDH1, ALK, BCL9, FGFR1, SF3B1, BIRC3, CSF1R, NKX2-1, ATP11B, PIK3CA, GAS6, MSH2, SMO, TSC2, DCUN1D1, MTOR, NF2, BAP1, RPS6KB1, SOX2, CD44, AKT1, APC, ESR1, MYCN, MCL1, TSC1, IGF1R, ERBB2, JAK2, CD274, FBXW7, EGFR, BIRC2, NOTCH1, NF1, TET2, CTNNB1, CCND1, PIK3R1, CDH1, CDKN2A, KIT, WT1, MDM4, PDGFRA, NRAS, RET, FLT3, VHL, CDK6, PTCH1, BCL2L1, RB1, MYC, FGFR4, CBL, MAP2K1, KRAS, FGFR3, KDR, MET, CDK4, FGFR2, APEX1, CCNE1, MDM2, PDCD1LG2, GATA3, NKX2-8, PTPN11, DNMT3A, ERBB4, ABL1
